Paper: PMC9395194
Source: Rummagene, which extracts columns of genes from supplementary tables. Genes are given as human symbols even where the study used another organism, and not in the table's order.

Column: elife-79529-fig3-data2.xlsx-Fig_3e-Unnamed_0
Caption: Raw data supporting Figure 3c, d, e and f
Genes (5): HMGCR HMGCS1 INSIG1 LDLR SREBF2
